Paper: PMC3277636 (part 1 of 3)
Source: Rummagene, which extracts columns of genes from supplementary tables. Genes are given as human symbols even where the study used another organism, and not in the table's order.

Column: supp_amiajnl-2011-000700_JAMIA_000700_Table5.xls-CC_Expression_Mapped-Symbol
Caption: Supplementary Data
Genes (439): SUPT16H, CIZ1, NEMP1, ENDOG, HEBP2, SRGAP2, VNN2, EFNB2, ZNF384, PRKCH, ZNF358, RNMT, PHF2, AK1, URB2, STAU1, NANS, GDF11, ANKRD10, RGP1, RPL28, FKBP4, NOTCH3, NPC2, BICRA, PPP6R1, CCDC28A, ZNF93, RAE1, TNIK, SERINC1, STX16, UBE2G2, TUBGCP3, RWDD1, RPS12, TARS2, FHOD3, KDM5B, UBAP2L, ZC3H15, ZNF667, STRN3, TACC3, TCF4, ZNF136, SS18, ACTN2, NCBP1, MIER2, ZFAND5, ERCC5, DYNLT1, PRMT2, MRPL18, KLF9, CNIH1, TAF5L, ZNF24, SLC44A1, SPOUT1, ZMYM2, SUCO, RNH1, CLCN6, MYO9B, RABGAP1, MVB12B, RANBP3, GOLM1, SLC37A1, SNX3, ZNF510, SRM, RRAS2, IPO9, STK24, NAB1, LBR, RO60, MED16, RNASEH2A, EMP1, SERPINA3, HOXD4, NACA, POLRMT, TRAPPC10, ZNF160, CD81, TULP3, SET, MCL1, RAB32, HNRNPU, POU2F1, FAM20B, WIPF1, HNRNPM, MFN1, LRP6, ADGRL1, CERS6, FASTKD1, GADD45GIP1, DENND4B, GON4L, ATF6, STX7, DCTD, STRN4, CDC50A, PAF1, USP21, RAD52, MEX3C, SCAF4, EPS8L1, USP5, HSD17B7, CCNC, SHMT2, CCDC106, TPP2, AKAP8L, DYRK1A, DYRK2, RAB3GAP2, MTR, CHERP, USP13, ATF7IP, CCT3, TGFB2, ING1, TPR, SMG5, ZNF219, C11orf58, UBQLN4, TALDO1, ZNF189, PBX1, CXXC1, FBXW2, DHX9, BRD4, FANCC, APIP, SETDB1, ARF1, NUP188, THOC1, RMDN3, PIGH, HEATR1, AHCTF1, ABL1, BRME1, PLOD1, RRP1, SETBP1, FBXL14, MALT1, ZNF669, URI1, ACBD3, DNAJB2, LAMC1, PRRC2C, DNAJB5, SPTAN1, PHC1, SMC5, ARHGEF7, TIMELESS, NOP2, PPAT, POFUT2, NES, EXOSC10, RAB7A, TTC3, CDK5RAP2, CENPF, NR2F6, PPM1A, ANP32E, TECR, TNPO2, CUL4A, ZNF444, C1orf35, INTS3, SLC35E1, PLXNA2, PSPC1, TEX10, PDE9A, FAM32A, ERC1, GOLGA1, RPRD2, PRKD2, POLR2L, LMBRD1, PKN1, BSG, INVS, CD164, CARS2, METTL3, ENOSF1, HNRNPC, SON, ERBB4, LSM14A, PDSS2, EXOSC2, GALNT1, COLGALT1, IARS2, PARP2, GAPVD1, SIN3B, DNM3, ZC3H11A, PDCD5, NAA35, BCL9, ANKRD12, PRPF4, STX10, POGLUT2, BCKDHB, PHLPP1, MFN2, ZNF79, SOD2, FARSA, MTX2, USP20, ARID4B, PDCL, CNPY2, ASCC3, CROCC, SGPP1, TBC1D13, PRKCI, BRWD1, TEP1, SNAP23, GPATCH1, PRPF3, DDX39A, PPIG, SMARCC2, TOX4, VAMP3, RIOK3, SLC7A1, U2AF1, COPA, ZNF532, RNASET2, PLEKHO1, MARCKS, LCP2, TSPYL1, BICD1, GPM6A, TRIM28, SUPT5H, C6orf120, SAXO6, FOXM1, ARHGEF2, CDK20, CMAS, PTP4A1, ZNF44, IFNGR1, ANKRD27, PTBP1, MAP2, CLK2, DSE, SLC25A4, FXR1, PTPN3, CYB5R4, DSTYK, MAP3K5, RBM8A, PIK3CA, NCAPD2, PIAS3, ARHGAP35, MCM9, PSMD4, EPS15L1, CAMSAP2, PIP5K1A, COX7A2, SYDE1, GTF2H5, SETD4, TRIM22, B2M, MCM3AP, FAM120A, SMCHD1, RNF141, PI4KB, ADNP2, YES1, TIMM50, KDM5A, ENAH, PEX7, WNK1, CHD1L, ITSN1, MAN1A1, OSTM1, DHPS, DTL, ATG5, MPC1, TMEM9B, NAB2, PNRC1, CC2D1A, KLHL20, TTF1, PPP4R1, ZNF516, CCNB1IP1, TMEM87A, ERP44, PMS1, ODF2, TPD52L1, RC3H2, PRDX2, ACSL1, CDC42BPA, HNRNPK, ASPM, WDR26, PRDM2, SCG5, DDX27, RAD23B, SSB, PSMB7, PWP2, INTS7, DIP2A, PEX3, GOLGA2, MPHOSPH8, PFDN2, TARDBP, PCMT1, ZMYM5, PNMA8A, PSMA1, TMEM41B, COL18A1, ZNF91, EPRS1, PCNX2, GMFB, FBL, NDUFS2, LIN7C, TPP1, SNX27, RRP15, AKAP8, AMD1, SLC35A1, ZBTB43, SMG7, IFT88, KYAT1, MAT2B, CHD8, BAZ2A, WTAP, USP14, MARK1, ADAR, DCUN1D2, POGZ, ATP8B1, LSS, CHD4, NUCKS1, SETX, HSPBP1, CEBPG, PARP1, SLC19A1, CSE1L, PSMB1, TSTD2, INAVA, BAZ2B, TFDP1, ZNF692, ECHDC1, CTDP1, RAD23A, CCND2, GNPAT, ANP32B, DHX34, CDC34, GPR161, SQOR, ARHGEF11, NOP53, PA2G4, SWAP70, PTCH1, DCPH1, ZNF324, CEP350, DHRS7, GPI, MMP14, MRPL57, NVL, PPP2R3C, TRMT1, RBM38

Column: supp_amiajnl-2011-000700_JAMIA_000700_Table5.xls-CM_Venn_Genes-HUGO_Symbol
Caption: Supplementary Data
Genes (1246): FERMT2, OR4K17, RGS6, NDUFB5, ERRFI1, ATP6V1D, RAET1E, JOSD1, ALDH6A1, STRN3, CITED2, TRMT11, PAX9, GOLM2, GOLGA5, DNAL1, RACGAP1, UST, NLGN1, NFKBIA, SUSD6, PAN3, MAS1, EIF2AK4, DICER1, HIVEP2, C6orf120, GPATCH2L, ACOT7, SYNE1, MCM5, TBXT, PARP2, C14orf132, ELFN2, RPGRIP1, PTGDR, BEST3, SLC38A6, DIO3, SLC22A2, SOX10, PLD5, SACK1F, ZNRF3, CHD8, CALM1, ZC2HC1C, HECTD1, MYRFL, SRGAP1, YLPM1, CHGA, CKB, RASL10A, UTRN, MMP14, TRIOBP, ENTPD5, LAMA2, CHST14, DNAAF2, OPTC, CNIH1, SKA3, WARS1, DHRS4, RPS6KA2, SERPINA1, FLRT2, GNG4, ACTR10, IL20RA, AP5M1, PACRG, ITPK1, SDR39U1, ZFP36L1, CATSPERB, ZUP1, DMC1, DFFB, SOD2, ROS1, OR2T2, EDARADD, DACT1, SCFD1, MTCL3, CNOT2, SETD3, KLHDC2, SLC7A8, DDHD1, COQ6, CLEC4E, GPHB5, AFG2B, SAV1, TBPL2, OR4K13, TMEM165, SYNE2, ADCY4, DUSP18, BORCS5, TRDN, UQCR10, HSCB, CAND1, FBXO34, RDH12, CHD5, BTNL3, CLBA1, EMC9, COCH, ECHDC1, SYT16, SLC25A17, SLC2A7, RAP1B, EDDM3A, BDKRB2, MOAP1, TMEM63C, PGF, CCNB1IP1, BCL2L2, ZNF536, OTUB2, GSC, ATP5MJ, HS3ST5, ALDH1B1, EYA4, CTDSPL2, PLEKHG5, ALKBH1, TCF20, AMY2B, ASB2, NPEPPS, NMBR, PERP, NCF4, ING1, GSTT4, LGALS8, CSDC2, PNP, SIK1, SOS2, COX20, SERHL2, NKX2-8, POMP, CNKSR3, RIMKLB, NRL, ORM1, OSBP2, EIF3D, RNF185, KCNAB2, SLC8A3, EP300, C6orf118, HMOX1, MCHR1, FUT8, RNASE13, CLEC6A, ATG2B, CHEK2, GPX2, RAB2B, RPL22, TMEM181, IPO4, MLH3, ADAT2, GALNT16, CIMIP4, COA8, DAAM1, ENPP3, METTL17, HEATR1, WDR89, DHRS1, DLL4, KCTD17, IRF2BPL, CCDC134, SLC39A2, SIRPB1, NOX3, TTC5, EIF3L, ARG2, GPR68, TECR, PSME2, THEMIS, PLA2G4B, ETNK2, UNC79, POGLUT2, SLC25A21, ETV6, TSLIG3B, PKIB, APOL6, TTLL1, OSGEP, ADCK1, TAAR2, HNRNPU, DGLUCY, TCP1, TRMT61A, PDE1B, CLEC4D, CDIN1, GZMB, B2M, USP46, TTC9, SERPINA12, ALCAM, PPP2R5E, SLC10A2, NEFH, BTBD7, DYNLT2, GPRC6A, FXR1, MFNG, SLC16A8, CCDC177, SCAPER, C1QTNF6, TMED8, ADSS1, ZBTB25, INF2, MNAT1, PALS1, SIPA1L1, PDGFB, MAPKBP1, SH3BP1, KNSTRN, LGALS3, PHACTR2, GPR176, RPL3, POLR1D, CBY1, TAAR9, SLC24A4, PTGER2, ABHD12B, CALHM4, PPP1R14C, PVALB, METTL3, ZP4, CAMTA1, EIF4ENIF1, ARID1B, IGFBPL1, REM2, SLC22A1, SNAPC1, GRM1, MYH7, CLVS2, RAB20, GARIN2, RNASE1, SNW1, DOK6, METTL21C, BBOF1, EIF3J, NGB, TGM1, MOXD1, SERPINA4, WBP2NL, TMEM179, TC2N, MTUS2, SRD5A3, B3GLCT, CARS2, THAP3, TTC14, OSM, PACS2, SLC35D3, FOXN3, TSHR, MYB, NIPSNAP1, LYST, MCM2, ZDHHC14, AMY2A, URI1, ZBTB2, MIPOL1, GALC, IFNGR1, SUPT16H, L3MBTL3, PPP1R36, GJA1, VTI1B, LIN52, FSIP1, GGA1, OTX2, GINM1, DMAC2L, RIN3, SUN2, RIPK3, CCDC32, NUP43, GREM1, RNASE9, SLC39A9, CCDC170, WDR20, TMEM260, TXN2, KREMEN1, SYNJ2, FAM184A, SFT2D1, VRK1, AP1B1, PHF5A, AKAP5, EPM2A, VGLL2, CATSPER2, SLC2A5, MN1, CFL2, PACSIN2, TRAF3, FBXO30, GNB4, CLOCK, RYR2, SLC2A12, MTFR2, NAXD, IFI27L1, MAP3K4, CCNK, NPAS3, CYP2D6, POLE2, PRKCH, JDP2, KCNMB3, AQP6, DDX24, LRRC74A, MICU1, TAB1, UBR7, HEBP2, HDAC2, STXBP5, PRKD1, SMOC1, CBX7, PRPF39, HAUS4, SOX2, TOM1, CPSF2, H1-0, MTHFD1, OR14C36, RPS6KA5, IGF2R, MIEN1, FOXRED2, QKI, PAPLN, APEX1, MIA2, BCLAF1, TDRD9, MRPL47, GMPR2, IRF2BP2, SDCCAG8, MAN1A1, ISX, NEK9, ZBTB48, CLSTN1, TMPRSS6, MPC1, TMEM201, RMDN3, NPC2, DLST, PEX7, EXOC5, PSMC1, NDUFA6, ADSL, TRMT5, SERPINA6, BTG2, ACTN2, OR11H4, PLA2G3, FSCB, PHF13, GPR153, TRAPPC6B, CABP7, ZC3H11A, BPIFC, PDE7B, IFI27L2, PLEKHD1, EIF5, FAM181A, FABP7, FNTB, SLC2A14, CPSF6, POLR2F, HEY2, TOMM20L, CLEC17A, MRPL52, CRIP2, ULBP2, APOBEC3H, MARK3, FUCA2, RABGGTA, FRK, ACAT2, CINP, MTMR3, MB, APOBEC3D, SEC14L4, BRMS1L, KATNA1, GNG2, FBXO7, DLK1, KLHDC1, EML5, HMGXB4, TMED10, APOL3, GOPC, ASCC2, ZDHHC11, FRS2, PES1, SQOR, ACTN1, HBS1L, ERMARD, TPP2, NPTXR, SYNE3, LPA, ANKRD10, ITGA5, HECA, ZNF410, RCOR1, BUB1B, SMOC2, ST13, SASH1, REN, PRIMA1, KANSL1, TXLNB, TIMM9, MPST, TPD52L1, XRCC3, ZNF839, LTV1, PITPNB, RNASE2, CHST9, IL22RA2, CCDC39, MAP3K9, ATL1, RNF217, FOS, NOP9, L2HGDH, PABPN1, LILRB3, AP1G2, ANKRD9, NCKAP1L, EML1, MGAT3, NAGA, RPS6KL1, PIK3CD, CHURC1, GAL3ST1, CHIT1, ANKRD18A, EFS, CYB5R3, BIK, CNTN2, HINT3, MIS18BP1, EXD1, SEC14L3, GRAP2, DYNLT1, KLC1, KNL1, MRTFA, PSMA6, FOXG1, PATZ1, NRXN3, YEATS4, DNAL4, HLA-DRB1, DDX17, KIAA0408, PTGER1, TECPR2, PEX5L, C14orf93, MYBPH, TFB1M, TOMM22, SCFD2, ULBP1, ZC3H14, MAP7, ADORA1, GCAT, DCAF11, C14orf119, RGS17, GPHN, GZMH, SPSB1, RPL36AL, TTC28, THBS2, ACOT4, RBFOX2, ARMH4, SRP54, MIDEAS, CCND2, TNFRSF13C, PARK7, HDDC2, APOL5, VTA1, DNAJC19, CARMIL3, CENPM, TMEM184B, ENO1, THBS1, SAMD15, ADGRE3, CHI3L1, KIF25, ZFYVE19, STRC, ADSS2, COXFA4L3, GPR65, NOVA1, ERH, MED6, LAX1, BAHD1, LRP6, PPP1R13B, ERO1B, FLVCR2, IFT43, PATL2, PPP4R3A, MED23, CMTM5, SMPDL3A, BRF1, DISP2, LGMN, MAP4K5, RALGAPA1, C22orf23, PIGH, NDRG2, TGFB3, TAB2, SPATA7, ATG14, GNPNAT1, PLEK2, DNAJC17, TMEM132D, NAA30, POLR3H, ARG1, RBM25, PSME1, SPTBN5, MUC20, VASH1, AKAP12, GOLGA8A, GTF2A1, RERE, SIX4, SLC35F1, PRKN, LRRC9, SLC45A1, SLC7A7, TINF2, CSNK1E, FBXO5, PRR18, CTSG, SAMD4A, ADGRL1, MIEF1, CEP170B, IL2RB, TBC1D32, TAAR8, CCN2, ARHGAP18, DESI1, KLHL28, SERPINA10, GAS2L1, TOX4, CDC42EP1, CNTNAP3, WDHD1, AFDN, TRIP11, TTLL2, GON7, CACNA1I, AKT1, CCDC9B, PHF10, ACO2, TST, CIPC, DEPDC5, ATP2B4, BCL2L14, TIAM2, EAPP, MTFP1, ARID4A, POLDIP3, JKAMP, SERPINA3, HOMEZ, DSE, RHBDD3, GTPBP1, SHPRH, SYNGR1, FMOD, CYTH4, NOL9, STX7, ICMT, SLC35E4, AK7, CA6, UTS2, DUSP22, SGPP1, SIVA1, ISCA2, CLEC4C, RTCB, MTR, APOBEC3B, NAALADL2, THOC5, ATXN3, MBIP, H6PD, MYCT1, EWSR1, ZMAT5, DPPA3, BAZ1A, ADGRG6, CARD10, ABHD4, NFATC4, ERG28, POTEB, ZBTB1, EPB41L2, PNN, SGK1, OR6S1, TCN2, GDF3, CCDC117, PMM1, ARHGAP5, ASIC1, RWDD1, RXFP2, KDELR3, VNN1, ACTL6A, PLA2G6, NUMB, TRIM9, CSF2RB, SERPINA5, SLC22A17, CROCC, RNASE11, RPUSD2, TMEM229B, GPR137C, R3HDM2, PLEKHH1, PDE10A, RAD51B, WTAP, RASGRP1, ACOT6, SREBF2, BATF, KHNYN, CDKN3, OR4L1, SGSM3, DESI2, C14orf39, SF3A1, DAD1, TNFAIP3, UNC93A, SERINC1, ZDHHC22, TSPYL1, SLC18B1, PICK1, MTHFD1L, LTBP1, PTPRK, RSPO3, WDR25, NEMF, TRAPPC3L, PSMC6, PDXP, CCNE1, DIO2, AGPAT4, RHOV, CLEC14A, RDH11, CDC42BPB, CACNG2, CDC50B, PIP4P1, PLEKHG3, RFPL2, DSTYK, ABCD4, ZFYVE26, RFPL1, MYH6, SLC5A1, APOL4, ZFHX2, FLT1, PPM1A, SPMIP3, TBPL1, SORD, CPNE6, CENPW, DNAJC11, RNF31, LGALS2, OR4P4, TNFRSF9, PRAMEF2, CCDC198, PCNX1, YWHAH, PAK6, LARGE1, JAG2, SEC14L2, EVL, PPP1R3E, TBC1D10A, TAAR5, PPP2R3C, RNASE8, ARHGAP11A, PRR14L, CCDC28A, RYR3, AKAP6, SIX6, CFHR1, SFI1, TNFAIP2, BMP4, RNF146, PISD, CATSPERE, RBBP5, CKMT1A, USP13, KIAA1143, PTGR2, TAGAP, TCF21, OR2T10, GSTZ1, GATM, HSP90AA1, PNLDC1, A4GALT, CRYBA4, SF3B5, VCPKMT, NKAIN2, NFAM1, NSF, GLRX5, ZNF639, DHRS2, SSTR3, CEP128, G2E3, TTC8, EDDM3B, DHRS4L2, RPS19BP1, CCDC197, ADAM21, TAS1R1, RAB3IP, COX16, RHOJ, LRP10, TEF, PIK3CA, VSX2, MTRF1L, PRORP, PIK3IP1, OR2M4, RAET1G, DCAF4, AMN, ARFGAP3, GCH1, MFAP5, MCM9, OXA1L, RNASE3, SOX13, PHETA2, TERB2, MANSC1, EIF2S1, TCL1A, PPP1R14D, LRP11, AJUBA, APOL1, MTA1, HHIPL1, LATS1, RASL11B, NPHP4, IPCEF1, XBP1, PER3, RFX6, PAPOLA, TOB2, DCAF5, CDH24, NDUFB1, EXOC3L4, ESR1, AREL1, INPP5J, ENPP1, VNN2, CCR6, TNRC6B, PSMB5, EMID1, IVD, CCT2, NUDT14, EFCAB11, BCL11B, SNRPE, SYTL3, EXD2, KLHL21, LYZ, RANGAP1, AP4S1, L3MBTL2, CTNNBIP1, OR4C6, DEGS2, TAAR6, SLC22A3, DTD2, VPS18, PCNX4, PLG, RNASET2, PPIL4, TM9SF1, CMA1, OPRM1, ACIN1, PLEKHF1, WDR27, PCMT1, GGPS1, PYGL, CYP46A1, ARFGEF3, SLC5A4, ERCC5, TTC6, TTLL5, NUBPL, GSKIP, TBL1XR1, ARHGEF7, NUAK2, RBX1, ERO1A, PPP2R5C, NID1, TOMM20, TULP4, YY1, KCNMB2, NUS1, FBLN5, VIPAS39, STXBP6, HSF2, RNASE4, FRY, NFASC, SYN3, FANCM, SLIRP, HEATR4, SCAF8, TBCE, GPR137B, XRCC6, NDUFB7, KTN1, NIN, DLGAP5, LNX2, SMTN, NF2, C22orf31, PLEKHA5, SLC25A47, RFPL3, EGLN3, TMCC2, LRR1, FAM161B, GTF2H5, PRELP, BLOC1S6, GMFB, MFN1, CDKL1, RTN1, OR4N5, AHI1, BEGAIN, FOXA1, TNFRSF25, RPS12, C1orf174, PAMR1, TMCO5A, DCBLD1, KCNK10, ENTHD1, CEP85L, ESRRB, PPP4R4, NEDD8, PEX3, LGALS1, DDX39A, COL4A2, MYH9, MEIS2, PARP11, SPTLC2, EIF2B2, CDCA4, LIMK2, SOCS4, TMEM121, ZMAT3, KIF26A, HORMAD2, B3GALNT2, APOL2, CHMP4A, FKBP3, IL25, PELI2, SYNJ2BP, CIDEB, KIAA0586, CKMT1B, C6orf58, NOXRED1, SLC30A4, RAB32, AKAP7, LIF, TSSK4, HES2, ALDH8A1, MAFF, DCPH1, CAV1, TXNDC16, THTPA, PDPR, STX11, NOL12, ZNF219, SRP14, TDP1, PSMA3, APOBEC3C, OR2T1, STYX, LTB4R, GCHFR, PCP4, GPR132, TOGARAM1, CGRRF1, ACOT2, APOBEC3G, PKN1, BIVM, SERAC1, C19orf12, CEBPE, DORIP1, FBXO33, TAAR1, BDKRB1, POMT2, ADAM20, SLC10A1, UGT2B28, TCL1B, HSPA2, PTPN21, LTBP2, SERPINA9, ISM2, PNMA1, NCOA7, BMF, ZC3H7B, LIMA1, ESPN, TEDC1, TMEM200A, SPTB, IFT27, GTSF1, SPRED1, NRDE2, RNASE7, SLC25A29, MAP3K5, REPS1, SEC23A, IRF9, SPG11, SSTR1, CHAC1, REC8, RBM23, CLMN, SPTSSA, AIG1, BAIAP2L2, ACYP1, MORC2, NKX2-1, OLIG3, TTC7B, SNU13, DPF3, SAMD3, RPS29, APOBEC3F, LILRA6, MDGA2, VAMP3, SIX1, HIF1A, FRMD1, KICS2, EZR, LRFN5, SLC25A33, GALNTL6, RNASE6, CEP43, CBX6, ATF4, FCF1, PLEKHG1, VIP, TRIM69, PLD4, KCNH5, SNX6, LRRC10, AJAP1, MGAT2, IFI27, PPP1R12B, MICALL1, DYNC1H1, TMX1, DRG1, TMEM244, SALL2, RMND1, IYD, FAM177A1, RNF207, RAB15, DHRS7, FAM162B, TEP1, ASF1A, RSPH3, STON2, FNDC1, SERPINA11, AHSA1, AICDA, ANGEL1, PLAGL1, INSM2, ZFYVE21, HNRNPC, SPINT1, SNX9, ARID4B, RSPH4A, SEL1L, SRSF5, JPH4, MRPL18, RASD2, KCNK13, MEI1, ULBP3, SLC28A2, VRTN, RTRAF, CEP170, FRMD6, L3HYPDH, ALYREF, PRMT5, RAD51, TPPP2, SMARCD1, MAPK1IP1L, PLCB2, GPR157, ESR2, NT5DC1, BAG5, ZFYVE1, MAX, TSPYL4, PSEN1, DACT2, KCNJ4, KPNA5, RAC2, CALHM5

Column: supp_amiajnl-2011-000700_JAMIA_000700_Table5.xls-CM_Expression_Mapped-Symbol
Caption: Supplementary Data
Genes (21): PCMT1, SGPP1, B2M, SERINC1, DMAC2L, C1orf174, PIGH, WTAP, TPP2, SOX2, ERCC5, PEX3, GMFB, COL4A2, CARS2, FXR1, CALM1, EIF5, IFNGR1, CITED2, MPC1

Column: supp_amiajnl-2011-000700_JAMIA_000700_Table5.xls-PB_Venn_Genes-HUGO_Symbol
Caption: Supplementary Data
Genes (1270): TFB1M, EMID1, TMEM52B, TOB2, LAMP3, DPPA2, INS, CCR6, GOLT1A, NIN, RPS12, PCP4, TOLLIP, FERMT2, SH3BP1, C6orf118, NPAS3, OR51E2, GPR132, ZIC2, PEX3, STIM1, ARFIP2, EIF3F, KISS1, FARP1, SEZ6L, DRD3, DHRS4, IPO7, ATF4, TRDN, WNK1, TOM1, PLCXD2, CCL25, CD200, VCPKMT, RANGAP1, RSPH3, TSPAN4, PLA2G3, RNF207, RPS28, SLC45A1, LTB4R, TBC1D32, SFT2D1, NANOG, DEFB4A, C1R, KLHL21, FNDC1, PDE7B, TALDO1, SPMIP3, ZMAT5, STX7, UPB1, FGF6, POMP, MFNG, RPL3, SPTSSA, SLC25A21, NPTXR, WTAP, CRACR2B, HEBP2, PACS2, STXBP5, PSMB5, B4GALNT4, RAP1B, UBQLNL, GPR157, SEC14L2, HMGXB4, TM4SF20, TMEM165, PIK3CA, SLC7A7, AIG1, SLC7A8, CLEC6A, KLHDC1, B3GLCT, SERAC1, MRPL18, OR11H4, PEX5, ASCL3, BRCA2, DSE, MGAT3, TAAR2, RFPL3, OR4C6, SALL2, C1orf174, CACNA2D4, CACNG2, OR52A5, REN, ETV6, FOXG1, SYNGR1, TMEM201, TPTE2, PYGL, MBIP, PARP11, DYRK4, OXGR1, GNB4, GAPDH, STXBP6, CERS4, WDR20, CHID1, CLEC1B, CA6, DCUN1D1, TTC5, INSM2, FAM177A1, POTEB, TAGLN3, SIRT3, AMN, OR2M4, MAP2K7, ROS1, PPIP5K1, NINJ2, EIF4G2, MCF2L2, VIP, GJA1, OR4L1, PSMA6, SOX13, DHRS4L2, RIC8A, TPI1, ASCC2, IFT88, CIMIP4, OXA1L, MUC20, MMP26, CD151, GALNT8, OR51G2, TEP1, THEMIS, LMO1, PPIL4, CRYBA4, PLEKHA5, APOBEC3H, SHPRH, TMEM244, KATNA1, CINP, CHD8, MB, ZDHHC11, SLC25A36, PCCA, UGT2B28, NFATC4, SNX6, ABHD4, FGF9, TAPBPL, MRPL51, GOPC, RNF146, CLOCK, SASH1, SGK1, SGSM3, LGALS2, EIF4ENIF1, DOCK2, TMEM62, LSP1, MYCT1, SLC22A1, C22orf31, TTC6, XBP1, CNIH1, NEFH, HDAC2, MOXD1, ADSS2, GAP43, SOX2, PISD, IRF9, MRPL52, RNASE3, EEF1AKMT1, MED23, NLRP6, RGS17, ACOT7, NLRP10, USP13, TEAD1, METTL21C, DENND2B, NAA50, TGM5, KIAA1143, SLC35E4, IYD, CALHM5, LAMA2, GGA1, ATP11B, RFPL1, SMTN, OR4N5, LPAR5, DACT2, RHOG, BORCS5, ASF1A, KDM5A, GAS2L1, RRP8, TBPL1, GRM1, STYX, PCMT1, DHRS1, PPP1R14C, OSGEP, CDH24, SLC2A5, MAPDA, DCPH1, ACTL6A, MAP1A, ACO2, OSBPL2, SOD2, ZBTB38, PIP4P1, PHACTR2, TEDC1, MIEN1, SLC22A17, TIGIT, JPH4, MN1, MCHR1, CYB5R2, ZNF195, KCNA5, NALCN, SNRPD3, AKAP6, TRAT1, RABGGTA, SF3B5, CARMIL3, SDCCAG8, OR51B4, RMP64, WNT5B, CBLB, DNAJC19, RAB32, EIF3L, CCDC170, C12orf57, MDM4, GNG2, L3MBTL2, CBY1, THTPA, VAMP3, FBXL14, TSPYL1, CPSF6, CD200R1L, FBXO33, IPCEF1, ZBTB48, OR52N4, CTNNBIP1, LPA, ECHDC1, BTG2, BPIFC, CCDC77, LSM7, VTA1, NOP9, EP300, OVCH2, YY1AP1, LTBP1, RRM1, UBE4B, ABHD10, MICAL2, GNPNAT1, ZNF384, SLC18B1, HSCB, GALNT18, OR52B6, MTMR3, TNFRSF9, APOBEC3B, EXOC3L4, KDELR3, RPS19BP1, ZNF219, RETNLB, ZDHHC20, TTC14, CD27, RPL27A, CATSPERE, FRK, PNPLA2, RNASE11, GRAMD1C, HECA, SLC25A22, RNF217, BTLA, TSPAN9, NKX2-8, SYNE1, KREMEN1, COPS7A, BET1L, CABIN1, RNASE13, SEC23A, ENPP3, SIDT1, HYPK, RALGAPA1, HORMAD2, LRR1, PITPNB, H1-0, LHFPL7, HSF2, UQCR10, OLFML1, GTF2H5, HDDC2, C14orf93, ZDHHC23, TPST2, OR52E4, DNAAF2, APOL5, HINT3, WDR76, TPD52L1, NUBPL, ATP6V1A, NMBR, TSSK4, MTRF1L, HS3ST5, AMPD3, MTUS2, AP4S1, PIANP, IFT57, TRIM9, DDX17, MTCL3, OR4P4, SPECC1L, CIDEB, ZDHHC14, TMEM121, CROCC, LRFN5, LRRC23, SLC16A8, CTDSPL2, ENTHD1, ASCL2, ALDH8A1, IL25, TMPRSS6, LYVE1, MAP7, ZNF639, ULBP3, PHF10, MRPL23, ART5, FKBP3, SLC39A2, TPP1, IFFO1, EPB41L2, FERRY3, PRAMEF2, RAB2B, TAF10, ULBP2, FOXJ2, MICU1, TAAR1, VGLL2, IL20RA, POLE2, NAALADL2, CDAN1, NLGN1, MAP6D1, EIF3J, LRP11, NAP1L4, NEMF, LGALS1, ESR1, PPP1R15B, RERE, CCND2, PTPRK, TM9SF2, REPS1, PES1, IFITM3, CLEC4A, DPPA4, CCNB1IP1, BRMS1L, SCAPER, TPP2, KLHL28, MAP4K5, PDE10A, WEE1, CCN2, MFN1, CDKN1C, MORC1, CYTH4, TAS1R1, TP73, AKAP7, GUCD1, TUB, MLF2, DUSP22, CNKSR3, CD4, USP5, PTGDR, TRIM21, PHF13, DSTYK, RHBDD3, TRAPPC6B, ART1, HES2, OR51F2, CFAP44, SLC35A5, ADAT2, GPR137C, AFDN, SLC2A7, NSUN4, CAVIN3, TRIM6, NUDT14, MYO18B, HIVEP2, SRD5A3, ADSS1, TNRC6B, IPO4, PGGHG, C1QTNF6, RFPL2, AP3D1, AMY2B, PPP1R12B, CCDC117, PER3, CDX2, PDX1, RPLP2, SPICE1, CAV1, CRYBB1, GMPR2, CEP170B, TEF, ATG3, LNX2, SLC35F1, DEAF1, ADSL, SLC25A17, CLSTN3, SAV1, ARID1B, DMAC2L, PRMT8, TOMM22, TRIM22, MPHOSPH8, RNASET2, ZMYM5, LCMT2, DYNLT2, SYNJ2, TMEM41B, SBF2, LILRB3, EYA4, C1S, ZNF839, CSNK1E, RWDD1, EIF5, GNB3, IFITM1, VNN1, GCSAM, STRN3, HBS1L, GUCA1C, TGM7, SLC22A2, TRIM66, HRAS, TTBK2, PACRG, LARGE1, FAM120B, RTCB, TFDP2, OR52E5, CDCA3, TPPP, TMEM184B, KANK3, RXFP2, TUBA3C, IGF2, IRAG1, MAPK1, TXLNB, NLRP14, HAUS2, OSBPL5, LRP10, DAD1, CCDC39, EAPP, PPP1R3E, GGT1, PPM1F, FRMD5, RNF17, TST, SPSB2, PLAGL1, OR14C36, ZNRF3, NOL12, FUCA2, YPEL1, TFIP11, ZNF215, CLEC7A, SLC15A1, BOC, OLR1, MMP14, PAN3, MICU2, SIGIRR, TPPP2, CD96, LZIC, HEY2, DENND5A, CLEC14A, C22orf23, SCFD1, PDXP, OPTC, TTLL2, LSAMP, TAB1, CEP43, CAND1, ADIPOR2, OR52J3, OSM, KCNA6, RAC2, MAP3K4, ACIN1, ATL1, C1RL, DYNLT1, MAS1, GMFB, IRF2BP2, CCDC28A, PIWIL3, SCFD2, TAAR6, SLC9C1, ESPN, TCF21, CHMP4A, PLEKHG5, GGT5, AKAP12, CCDC27, FXR1, CLYBL, AKT3, MICALL1, SYN3, MYH15, CKMT1B, NRIP3, KIF1B, AGPAT4, PRMT5, MRPL17, REM2, DRD4, YEATS4, TRMT11, EGLN3, TXNDC16, TNFRSF25, ETNK2, SOS2, NDRG2, TRAF3, OR4K17, CEP170, SNAPC2, PSMC6, NPEPPS, MARCKS, OR5P3, TIGAR, METTL17, CARS1, COXFA4L2, TMEM9B, TULP4, IQSEC3, ZNF80, AKT1, APBB1, RAP2A, SPSB4, OLIG3, ZNF143, DKK3, QKI, CNTNAP3, CHST9, SMPD1, PPIL2, H6PD, VAMP1, GSTT4, ACRBP, EPB42, BCL2L14, ATP12A, CDHR5, BCL2L2, TOX4, RASL10A, STX11, TMTC4, CMTM5, MRTFA, SMOC2, PNP, TRIM68, ELAVL1, OR51E1, FMOD, RASA2, PSPC1, ARHGAP18, TMEM181, INS-IGF2, IL2RB, FAM184A, FRS2, EMG1, CLSTN1, PTDSS2, CES1, SKA3, USF3, RAD52, PHLDB2, ARHGEF35, JAG2, DPPA3, OSBP2, NOL9, CLEC1A, CARD10, NECAP1, GZMH, HHLA2, HPX, ZBTB2, MFAP1, SLC10A2, PTGER2, ZBTB20, RSPH4A, LATS1, POGLUT2, APOBEC1, UTS2, RNASE7, PTPN6, UNC93A, CRYBB2, SCAF8, MAFF, NF2, NCF4, TAGAP, DTD2, TAAR8, DNHD1, BRF1, DRG1, CSF2RB, SPG11, DHRS2, MIS18BP1, ARG1, BTNL3, TNFAIP2, RNASE4, NME7, NFKBIA, ATN1, STRC, MRPL57, APOBEC3F, FRMD1, CLEC12B, SLC6A13, RIC3, NKX2-1, ERO1A, TRIM69, OR2T1, PKP3, PSMB1, C11orf42, C3orf52, ATP2B4, RBMXL2, GOLM2, BMP4, MTFR2, APOL3, RNF31, NPHP4, PATZ1, ANO9, OR51V1, RAET1G, CPNE6, ISX, RPS6KA2, PLG, CALHM4, TECPR2, TOGARAM1, PIK3C2B, SNX9, PSMD13, TRAPPC3L, OAZ1, DHX58, RPL36AL, ING4, EPM2A, PRR14L, USP47, CES5A, KCTD17, PLEKHA6, PEX7, AJAP1, PDIA3, ULBP1, EWSR1, ADM, APOL2, TBL1XR1, L2HGDH, JSRP1, ILK, CDC42BPB, ELL3, OR6A2, HBE1, PSME2, HBB, SYT9, GDF3, C3AR1, LAX1, KIF25, PARP4, MDGA2, DORIP1, MIEF1, PIDD1, PIK3CD, ZIC5, PTMS, MUC2, TOP3B, MPC1, TMEM80, DCAF11, SLC22A3, C11orf16, PEAK3, HOMEZ, SLC67A1, LMNTD2, MAN1A1, GRIK2, DFFB, STAC3, PABPN1, BAZ1A, L3MBTL3, PARK7, ACAT2, CDC42EP1, SAP18, OR51B6, KLHL6, LRRC47, CIMAP1A, MYH6, C6orf58, CCDC191, AKIP1, ADORA2A, PICK1, CEBPE, FRY, TM9SF1, APOBEC3G, IL22RA2, P3H3, GTPBP8, TIMM44, MCM2, IFNGR1, NIPSNAP1, KIAA0408, YEATS2, OR51L1, PVALB, RBP7, PATL2, OR51Q1, MYH7, IGSF11, RMND1, KLHDC2, CEP85L, ZFHX2, CIP2A, FBXO7, SERINC1, RBP5, UBQLN3, NUP98, POLR2F, TRIM3, OR2T2, AJUBA, FRMD6, RNF141, MPST, GRK3, IFT27, LYZ, REC8, UBL3, FBXO30, LTV1, UST, SACK1F, MTFP1, NOX3, ZUP1, ARHGAP5, FBXO5, SLC5A1, PIK3IP1, TTC28, GATD1, NT5DC1, HMOX1, PDPR, CFL2, RRP7A, HNRNPC, THBS2, SMPDL3A, MORC2, MYB, PNN, OR52N2, UTRN, BIVM, SLC2A12, ZC3H7B, ADGRG6, RCOR1, ANKRD9, OR51S1, TRIM5, NKAIN2, RSPO3, TSPYL4, MGAT2, DZIP3, CCDC54, MCM5, OR56B1, ANO2, AKAP3, LATS2, METTL3, EPS8L2, CCKBR, SRP54, OR5P2, C14orf119, KCNMB3, OR52A1, KHNYN, GINM1, AHI1, TRIM6-TRIM34, NEDD8, BAIAP2L2, MCM9, SLC6A12, PLEKHG1, XRN1, MUC5B, CCNDBP1, PARP2, KCNA1, ALCAM, CRYBB3, LAG3, CRIP2, STK24, BMAL1, SGSM1, OR4K13, NUP107, PLD4, RFX6, PDGFB, PHRF1, FBN3, BBX, CEND1, FABP7, TIMM10B, RBM23, TCP1, PAX9, NECTIN3, ENO2, PARVA, RAD51AP1, AVPR1A, SF3A2, OR51I1, CLEC12A, TAB2, JOSD1, ERRFI1, CDCA4, FSCB, FAM162B, KANSL1, CAMTA1, LRP6, DEPDC5, CKB, KCNQ1, PRPF39, NCOA7, DLL1, TGM1, SOX10, FLT1, STK33, SEC14L4, PRR18, CITED2, RASSF7, C6orf120, ATP1B3, G2E3, SFI1, RNASE1, RBX1, USP46, GK5, CLEC9A, CD200R1, WDR27, RTRAF, OPRM1, WRAP73, FGF23, SLC2A14, MAP3K5, CENPW, ELFN2, GZMB, SNRPE, GPRC6A, GPR153, EMC9, PHF5A, TH, KCNJ4, MRPL47, FGF14, NTF3, UBR1, ICMT, MYCN, TRMT61A, TMEM200A, CMA1, PPFIBP2, TNFAIP3, POLR2L, CCDC80, TBC1D10A, DMC1, SUSD2, NOVA1, SEC14L3, SAMD3, SIVA1, ITGBL1, MANSC1, CHEK2, PKIB, ERMARD, PRELP, DCBLD1, THOC5, APOL6, TAAR9, APOL4, HBD, TP53BP1, OR51I2, CRACR2A, DNAJC11, NMNAT1, SPSB1, PARL, CLEC4C, TCN2, MIPOL1, ZMAT3, TNNT3, NFASC, BCLAF1, LPCAT3, CDKL1, AP1G2, XPO4, PRKN, DNAL4, APOL1, CLBA1, MYH9, WWTR1, MTA1, CACNA1C, SLC35D3, ZNF214, RBFOX2, RNF185, SCUBE2, CBX6, NOP2, CHD4, RPS29, INPP5J, PNLDC1, DCHS1, IPO5, POLR1D, SLC7A1, RNH1, FANCM, MIA2, TAAR5, CLVS2, ENPP1, MTHFD1L, B2M, CEP104, SLC25A33, HECTD1, GRAP2, DUSP18, PHB2, FHIP1B, BRSK2, RNASE2, ZSCAN29, KPNA5, DDHD1, CTR9, TXN2, UBAC2, NUP43, SLC35E3, LRRN2, RNASE8, APOBEC3C, SSTR1, TINF2, VNN2, EFS, COMMD2, NCAPD2, GCAT, FOXRED2, GTPBP1, RASL11B, CD320, GJB6, EZR, ZMYM2, PRORP, RASD2, DOCK9, GPR162, SSTR3, NUS1, ADCY4, TIAM2, SWAP70, R3HDM2, RIPK3, OR52I2, FLT3, TUBGCP4, SYTL3, ENO1, CTSG, LIMK2, FOXA1, RAET1E, TMX1, B4GALNT3, CBX7, NDUFB5, SUPT16H, ERCC5, APEX1, HAUS4, AP1B1, AP2A2, RNASE6, KLHL24, CHRNA10, PLA2G6, LRRC56, CACNA1I, CABP7, LIF, IL17D, CRYL1, SDR39U1, NRL, PXYLP1, ASPHD2, MBNL2, RNASE9, PHF21A, PERP, SF3A1, INHBC, MCCC1, OR2D3, IGF2R, EDDM3A, DOT1L, PEX5L, SLC5A4, COCH, ST13, ZBTB18, PSME1, GAL3ST1, PHLDA2, YWHAH, CNGA4, PPP2R3C, TRIOBP, EDDM3B, OR6S1, PRKD1, CNTN2, RPGRIP1, EIF3D, ARFGEF3, NDUFA9, MARK3, RBBP5, CDKN3, HLA-DRB1, ABHD12B, TBXT, GOLGA8A, NDUFA7, ZC3H11A, ERC1, GJB2, CD47, HPS4, SUN2, APOBEC3D, QTRT2

Column: supp_amiajnl-2011-000700_JAMIA_000700_Table5.xls-PB_Expression_Mapped-Symbol
Caption: Supplementary Data
Genes (16): SAV1, CPSF6, PPIL2, PABPN1, ACIN1, MTMR3, EIF4ENIF1, CABIN1, TFIP11, HNRNPC, TEP1, UBE4B, IPO4, EP300, CHD8, HMGXB4
